Paper: PMC13580557
Gene lists read by software from the paper's tables and supplementary files (Rummagene). Names were converted to human gene symbols, whatever the organism studied; row order is not kept.

Column: dmm-19-052706-TableS1.xlsx-Downregulated_DEGs-symbol
Genes (326): CFTR, CALCR, NIPAL1, ATP6V1B1, HMGCS2, DUOXA1, ERP27, ESRP1, IRF6, ELAVL2, INPP5J, KCNIP1, CRHBP, CYP4A11, ST8SIA5, CLCNKB, PLA2G4F, CYP4A22, HS3ST5, SCNN1A, DAPL1, SLC4A9, GALNT17, ANO5, TRIM63, PNMT, GABRA4, CIMIP2A, KRTAP5-8, TACSTD2, STPG3, SLC22A8, ADH4, UNC5D, TFAP2B, HRK, PNLIPRP3, CDH4, TMEM252, CLDN8, SALL3, SLC38A3, TMPRSS4, AQP2, SLC30A8, CNMD, KLK3, KBTBD12, CA1, TMEM61, CNTN3, FUT9, CTSG, HBG2, HEPACAM2, MUC15, EML6, TTR, SACK1F, LY6L, GRM3, APCS, TMEM213, TRIM50, CNGA1, RALYL, AHSP, SOST, DMRT2, PROZ, FRMD7, SLC7A13, MAPK4, FOXI1, LRRTM1, PIP, PLG, KRT20, OVCH2, RANBP3L, CCSER1, C16orf89, GGT6, INHA, CALCA, SVOPL, MAL, SMIM10L2B, ALDH1A2, FXYD4, UBE2QL1, SLC18A2, NMRK2, G6PC1, TCEAL5, PTPRR, TMEM207, TFCP2L1, FBXO40, RHCG, ODAM, RHAG, HSD11B2, MYH8, PSG9, GDA, SFTA2, GCGR, PSG4, CYP1A1, PRSS22, SLC36A2, LYPD6B, PCDHB1, IGF2, SLC6A19, RAB25, DPEP1, SLC38A8, MOG, TMPRSS11E, SERPIND1, TMEM174, LTF, PRR35, PGPEP1L, HRG, C14orf180, GPAT3, CKMT1B, MCCD1, NR0B1, TUNAR, DHDH, CDC50B, AHSG, SYCE1, NELL1, SFTPB, FREM1, CRIPTO3, SCN2B, OXGR1, ALDOB, DEFA4, ADGRF1, RBM11, TOX3, DIRAS1, TMPRSS2, SLC7A10, ERBB4, HS6ST3, CHRM3, CNTNAP5, SLC34A1, STXBP5L, LHFPL4, VIPR1, APOA2, CCDC196, CCN6, UMOD, LRRC2, CRH, HEMGN, VTCN1, FGF9, NKX2-3, PRDM16, TACR3, CDH10, EPB42, UGT2B4, GAL3ST3, ASCL4, KLK4, HBD, TMPRSS3, SACK1B, ATP6V0A4, TCEAL2, CWH43, CPN1, CGA, CKMT1A, SLC1A6, HBM, SMIM5, FADS6, HHATL, PCP4, KRT23, BPIFA2, ENAM, DNTT, KCNK15, SLC9A2, C10orf71, FCN2, KRT7, ZNF728, SLC13A2, CALB1, FYB2, CDH19, DDIT4L, DEFA3, B4GALNT1, FOSB, CRIPTO, COL19A1, PROM1, BSND, USH1G, NTSR1, ASB5, ARPP21, PVALB, CBY2, ADAMTS20, MSLN, PRR15L, IL17F, KIT, HAO2, OVOL2, SST, CA4, GLB1L3, KLK1, ATP6V1G3, NR0B2, DNASE1L3, INSYN1, SLC12A1, LRRC52, SEMA3G, PNMA6F, CMA1, SLC22A9, CHRNA4, POU2AF2, IL33R, KCNJ1, ATP6V0D2, STAC2, PCK1, SLC16A11, GLP1R, SCN4A, ECRG4, COL17A1, DACT2, SMOC1, HCAR1, TP53AIP1, DUSP15, GPR87, SYT10, F5, VWA5B1, MS4A10, SLC22A10, GRHL3, FOXI2, CPNE6, BSPRY, CDH9, KNG1, SLC4A1, ATP4B, FOXA3, GABRA2, ADCYAP1, SLC26A7, RHBG, PLPPR1, HMGCLL1, SLC6A2, ST8SIA3, SERTM2, GPRC6A, GRHL2, AFM, NUPR2, RNF223, EDAR, SLC30A10, SMIM44, F11, MAS1L, SLC9A4, TM4SF4, EHF, OR52E8, CASP14, MYRIP, MUC20, CYP11A1, AGTR1, MPPED2, GRIK5, KLK15, IQSEC3, AQP6, SLC12A3, CNTNAP2, REG4, SLC6A18, MCOLN3, CA10, RBBP8NL, EPN3, ADH1C, LDHD, GSG1L2, SLC22A12, LPA, ALB, LUZP2, TMEM52B, CLNK, F2RL3, PLA2G3, FAM3B
